Paper: PMC7851789
Source: Rummagene, which extracts columns of genes from supplementary tables. Genes are given as human symbols even where the study used another organism, and not in the table's order.

Column: main.nxml--Gene_name
Caption: found co-occurrences and mutual exclusivities amongst several transport receptors and these top mutated genes (**Table 2**)  Co-occurrence and mutual exclusivity of gene mutations in breast cancerTNPO1CDH1KPNB1TP53GATA3CSE1LKPNA4IPO13PIK3CANXF1XPO1IPO5
Genes (26): TNPO1 XPO6 KPNA7 XPO5 IPO11 KPNA3 KPNA2 KPNA5 IPO5 XPOT IPO7 XPO4 KPNA1 TNPO2 XPO7 NXF1 IPO4 TNPO3 KPNA6 XPO1 CSE1L KPNB1 IPO8 KPNA4 IPO9 IPO13

Column: main.nxml--A
Genes (14): XPO7 KPNA7 KPNA2 KPNB1 IPO5 PIK3CA TNPO1 KPNA6 KPNA1 XPO5 TP53 KPNA4 IPO11 KPNA5

Column: main.nxml--B
Genes (12): CDH1 IPO5 TP53 KPNB1 CSE1L NXF1 XPO1 TNPO1 GATA3 PIK3CA KPNA4 IPO13
